Paper: PMC6824703
Source: Rummagene, which extracts columns of genes from supplementary tables. Genes are given as human symbols even where the study used another organism, and not in the table's order.

Column: medi-98-e17504-s001.xls-Sheet1-Unnamed_0
Caption: Supplemental Digital Content
Genes (29): ALDH2, APOA4, ARX, BIN1, CCK, CHI3L1, CHRNA5, CHRNB4, COMT, GRIK2, GRN, HERPUD1, HLA-C, IL6, MAOB, MAPT, MECP2, MED12, NOS1, NRXN1, PDYN, PSEN1, RPL10, SLC6A2, SLC6A3, SORL1, SPRY3, TH, YY1
